Source: Rummagene, which extracts columns of genes from supplementary tables. Genes are given as human symbols even where the study used another organism, and not in the table's order.

Genes (12): CCL2 CCL5 CXCL10 IL10 IL13 IL2 IL4 IL5 IL6 IL6R IL7 IL9
Column: v1.xml-TABLE_1-Unnamed_0

Paper: PMC4851862
